Paper: PMC7342264
Source: Rummagene, which extracts columns of genes from supplementary tables. Genes are given as human symbols even where the study used another organism, and not in the table's order.

Column: cjh-39-09-790.nxml--致病基因
Caption: 铁稳态调节机制的核心是hepcidin-FPN轴，任何影响hepcidin-FPN轴失衡的因素均会导致铁代谢相关疾病的产生。铁代谢相关疾病分为原发性与继发性两大类。原发性是指由铁代谢调控相关基因突变而引起的铁代谢紊乱，包括遗传性血色病（HH）、铁难治性缺铁性贫血（IRIDA）（**表1**  原发性铁代谢相关疾病HFEHFE2（HJV）HAMPTFR2SLC40A1TMPRSS6
Genes (5): SLC40A1 TFR2 HAMP HFE TMPRSS6
